Source: Rummagene, which extracts columns of genes from supplementary tables. Genes are given as human symbols even where the study used another organism, and not in the table's order.

Genes (65): NME1 STAT1 PFN1 GZMK ZEB2 HLA-DRA ZNF683 KLRF1 CCL5 IL4 TBX21 KLRD1 NKG7 CCL4 KIR2DL1 IL1B IL9 FCGR3A FOXM1 PLK1 IRF7 GNLY SPI1 TGFB1 IFIT3 CCR4 IL2RA GZMB BUB1 IL17A ICOS PLAC8 FGFBP2 IL23A STAT3 RORC ITGAE LTA XCL1 CCL3 IGFBP7 CX3CR1 HOPX EOMES CCNB1 GATA3 TOP2A GZMA ILF2 KIR2DL3 TNFRSF4 CXCR3 MKI67 IL6ST IL10 KLRG1 ADGRG1 TNF IL22 NETO2 IL33R ITGA1 IL5 IFNG IL13
Column: 41586_2023_6916_MOESM1_ESM.pdf-0-Gene

Paper: PMC10830418
